Paper: PMC9192691
Gene lists read by software from the paper's tables and supplementary files (Rummagene). Names were converted to human gene symbols, whatever the organism studied; row order is not kept.

Column: 41598_2022_13174_MOESM1_ESM.docx-0-Identifier
Caption: A complete description of covariates and model characteristics can be found in Supplementary Table **S2**  Supplementary Information
Genes (8): CD82 CRYBG1 DENND2B MMP11 SDCBP SF1 SRSF1 ST7

Column: 41598_2022_13174_MOESM1_ESM.docx-1-Abbreviation
Caption: A complete description of covariates and model characteristics can be found in Supplementary Table **S2**  Supplementary Information
Genes (388): ACE2 ADA ADAMTS13 ADM AGRP ALCAM AMBP ANG ANGPT1 ANGPTL3 ANPEP AOC3 APOM AREG ARNT ARTN AXIN1 AXL AZU1 BACH1 BIRC2 BTN3A2 C1QTNF1 C2 CA1 CA3 CA4 CA5A CASP3 CCL11 CCL13 CCL14 CCL15 CCL16 CCL17 CCL18 CCL19 CCL2 CCL20 CCL23 CCL24 CCL25 CCL28 CCL3 CCL4 CCL5 CCL7 CCL8 CD163 CD244 CD274 CD28 CD4 CD40 CD40LG CD46 CD5 CD59 CD6 CD83 CD84 CD93 CDCP1 CDH1 CDH5 CDSN CEACAM8 CES1 CFHR5 CHI3L1 CHIT1 CHL1 CKAP4 CLEC4A CLEC4C CLEC4D CLEC4G CLEC6A CLEC7A CNDP1 CNTN1 CNTNAP2 COL18A1 COL1A1 COMP CPA1 CPB1 CR2 CRTAC1 CSF1 CST3 CST5 CSTB CTRC CTSD CTSL CTSZ CX3CL1 CXADR CXCL1 CXCL10 CXCL11 CXCL12 CXCL16 CXCL5 CXCL6 CXCL9 DAPP1 DCBLD2 DCN DCTN1 DECR1 DEFA1 DFFA DGKZ DLK1 DNER DPP10 DPP4 EDAR EFEMP1 EGFR EGLN1 EIF4G1 EIF5A ENG EPHB4 F11 F7 FABP2 FABP4 FAM3B FAP FAS FCGR2A FCGR3B FCN2 FCRL3 FCRL6 FETUB FGF19 FGF2 FXYD5 GALNT3 GAS6 GDF15 GDNF GLB1 GLO1 GNLY GP1BA GRN HAO1 HAVCR1 HCLS1 HEXIM1 HGF HMOX1 HNMT HSD11B1 HSPG2 ICA1 ICAM1 ICAM2 ICAM3 IDUA IFNG IFNLR1 IGFBP1 IGFBP3 IGFBP6 IGFBP7 IKBKG IL10 IL10RA IL10RB IL12B IL12RB1 IL13 IL16 IL17A IL17C IL17D IL17RA IL18 IL1R1 IL1R2 IL1RN IL2 IL20RA IL27 IL2RB IL36R IL4 IL4R IL5 IL6 IL6R IL7 IL7R IRAK1 IRAK4 IRF9 ITGA11 ITGA6 ITGAM ITGB1BP2 ITGB2 ITGB6 ITM2A JUN KIT KITLG KLK6 KLRD1 KPNA1 KRT19 LAG3 LAMP3 LCN2 LEP LIF LIFR LILRB1 LILRB2 LILRB4 LILRB5 LPL LTA LTBP2 LTBR LY75 LYVE1 MARCO MASP1 MB MBL2 MEGF9 MEPE MERTK MET MFAP5 MGMT MILR1 MMP10 MMP12 MMP2 MMP3 MMP7 MMP9 MPO NCAM1 NCR1 NF2 NFATC3 NGF NID1 NOTCH1 NPPB NRP1 NRTN NTF3 NTF4 OSM OSMR PADI2 PAM PAPPA PARP1 PCOLCE PCSK9 PDCD1LG2 PECAM1 PGF PGLYRP1 PI3 PIK3AP1 PLA2G7 PLAUR PLTP PLXNA4 PLXNB2 PON3 PPP1R9B PRCP PRDX1 PRDX3 PRDX5 PRELP PRKCQ PROC PRSS2 PRSS27 PRSS8 PRTN3 PSIP1 PTH1R PTPRS PTX3 QPCT RARRES2 REG1A REG3A REN RETN RIGI S100A12 SAA4 SCGB3A2 SELE SELL SELP SELPLG SERPINA12 SERPINA5 SERPINA7 SFTPD SH2B3 SH2D1A SIRT2 SIT1 SLAMF1 SLAMF7 SOD1 SOD2 SORT1 SPARCL1 SPON1 SPON2 SPP1 SPRY2 SRC SRPK2 ST6GAL1 STAMBP STC1 STK4 SULT1A1 TANK TCN2 TEK TF TFF3 TFPI TGFA TGFBI TGFBR3 TGM2 THBS2 THBS4 THPO TIE1 TIMD4 TIMP1 TIMP4 TNC TNF TNFRSF10A TNFRSF10B TNFRSF10C TNFRSF11A TNFRSF11B TNFRSF13B TNFRSF14 TNFRSF1A TNFRSF1B TNFRSF9 TNFSF10 TNFSF11 TNFSF12 TNFSF13B TNFSF14 TNXB TPSAB1 TRAF2 TREM1 TREML2 TRIM21 TRIM5 TRRAP TSLP UMOD VASN VCAM1 VEGFD VSIG2 XCL1 ZBTB16

Column: 41598_2022_13174_MOESM1_ESM.docx-3-Gene_Name
Caption: A complete description of covariates and model characteristics can be found in Supplementary Table **S2**  Supplementary Information
Genes (21): AXIN1 BACH1 CD28 F11 FCGR2B GALNT3 HBEGF IDUA IL1R1 IL36R IL7R IRAK4 LGALS4 LTA LTBP2 PIGR PIK3AP1 PRDX1 PRDX3 REG3A SPON1

Column: 41598_2022_13174_MOESM1_ESM.docx-3-Transformation
Caption: A complete description of covariates and model characteristics can be found in Supplementary Table **S2**  Supplementary Information
Genes (20): AXIN1 BACH1 CD28 FCGR2B GALNT3 HBEGF IDUA IL1R1 IL36R IL7R IRAK4 LGALS4 LTA LTBP2 PIGR PIK3AP1 PRDX1 PRDX3 REG3A SPON1

Column: 41598_2022_13174_MOESM1_ESM.docx-5-Gene_name
Caption: A complete description of covariates and model characteristics can be found in Supplementary Table **S2**  Supplementary Information
Genes (66): ACE2 ANGPTL3 BIRC2 CA5A CASP8 CCL16 CCL23 CCL5 CHIT1 CNTNAP2 CPB1 CSF1 CTSZ DEFA1 DPP10 EIF5A F11 FCGR3B FGF19 FGF2 FGF5 GALNT3 GAS6 GDNF GLB1 HAVCR1 IGFBP3 IL13 IL17C IL17RA IL18 IL1A IL2 IL20RA IL27 IL4 IL7R ITGAM ITM2A KIT LCN2 LDLR LEP LILRB2 LTBP2 MILR1 MMP12 MMP3 NRP1 OSCAR PDCD1LG2 PIGR PRDX1 PTPRS PTX3 REG3A RETN SERPINA12 TFRC TNF TNFSF11 TRAF2 TREM1 TSLP VASN VWF

Column: 41598_2022_13174_MOESM1_ESM.docx-7-Gene_name
Caption: A complete description of covariates and model characteristics can be found in Supplementary Table **S2**  Supplementary Information
Genes (26): CA3 CA4 CD28 CXCL9 EIF5A F11 FCGR2B GALNT3 HBEGF IDUA IL17D IRAK4 ITGA11 ITGB6 LTA NTF3 PIK3AP1 PRDX1 PSIP1 PTH1R REG3A SLAMF7 SPON1 TNF TNFRSF10C TRIM21

Column: 41598_2022_13174_MOESM1_ESM.docx-9-Gene_name
Caption: A complete description of covariates and model characteristics can be found in Supplementary Table **S2**  Supplementary Information
Genes (16): ADA CA5A CD93 CFHR5 DLK1 F11 FAP FXYD5 GLB1 IL18 IL24 MMP3 PON3 PTPRS REG3A VASN

Column: 41598_2022_13174_MOESM1_ESM.docx-11-Gene_name
Caption: A complete description of covariates and model characteristics can be found in Supplementary Table **S2**  Supplementary Information
Genes (22): BACH1 CD28 F11 FCGR2B GALNT3 IDUA IL1R1 IL36R IL7R IRAK4 ITGB6 LTA LTBP2 PIGR PIK3AP1 PLAU PRCP PRDX1 REG3A RIGI SLAMF7 SPON1

Column: 41598_2022_13174_MOESM1_ESM.docx-13-Gene_name
Caption: A complete description of covariates and model characteristics can be found in Supplementary Table **S2**  Supplementary Information
Genes (24): CA5A CCL16 F11 GALNT3 GDNF GNLY IL13 IL17RA IL18 IL20 ITGA11 LAMP3 LDLR LTBP2 MILR1 MMP12 NRP1 OSCAR PRDX1 PTPRS TFRC TNF VASN VWF

Column: 41598_2022_13174_MOESM1_ESM.docx-15-Selected_protein
Caption: A complete description of covariates and model characteristics can be found in Supplementary Table **S2**  Supplementary Information
Genes (5): CCL5 CPB1 HBEGF RETN TRAF2
